Paper: PMC12186250 (part 3 of 4)
Gene lists read by software from the paper's tables and supplementary files (Rummagene). Names were converted to human gene symbols, whatever the organism studied; row order is not kept.

Column: NIHMS2085662-supplement-5.xlsx-Table_S5A-Gene_Name
Genes (1331): POMP MEF2D FGD6 EXPH5 PDE9A ANKFN1 TGFB3 PLPP3 STXBP6 GLYATL1 SATB2 SLC5A7 CEP78 AUTS2 POP5 ZBTB18 CDC14C FAM110C TECRL EPHA7 DENND2A PPM1H DIPK1A VRK2 C7orf33 NEK7 ARL6 RHPN2 TPO HECW2 KLHL31 NBAS PAPSS1 FGF6 GMPR FBXO33 TEAD1 DOK6 CXXC4 DROSHA FBXL7 SFXN5 BMP10 SOX17 PRMT2IP C1orf226 CACNB2 IFNA2 ASB6 LRMDA BMPR1B TBXAS1 STARD3NL ST3GAL5 FAT3 SSTR4 ADAMTS17 SLN KCNE1 NBPF6 FABP6 LGSN MXD3 ROBO1 MAP3K4 VWC2L FLNB KCNMA1 DCBLD1 KIRREL1 RGS7BP COX4I2 TNFRSF19 SLC34A2 CDH19 KCTD12 TBK1 AKR1E2 PNPLA1 TMTC1 THOC1 ZBTB49 ECRG4 RPRM MYH15 SYNPO2 IER5L CETN3 SLC1A3 PLEKHG1 SETX GPD2 HHIPL2 SETBP1 TM4SF20 SDCBP GBE1 CD180 TRIM24 RBMS3 NOX4 ELAPOR2 COBL CHAC2 FCRL2 DUSP6 PALLD TTC8 COL4A1 FAM180A TSHZ2 IZUMO3 CFAP299 FSCB UGGT2 DAAM1 KIAA1549 GPM6A SFRP5 MGST2 LCORL CHODL BECN2 DAPK1 KLHL32 EXOC8 MAGEB17 LIFR STATH CGGBP1 VCAM1 ADGRA3 PPP1R2C EPHA5 PRKD1 RDH14 CYSLTR1 FHAD1 HACE1 FEZ2 B3GALT1 MYOM2 NYAP2 TMC1 NRG1 DORIP1 HIVEP3 DHFR MAPK10 PTPRT FBN1 SLC5A12 EPC2 KRTAP19-8 CLEC2L NDST4 WNT2 CCDC33 DLX6 PPP1R12A PICALM CSNK2A2 SMAD7 RAG2 DPP4 CSTF2T ATOH1 GPAT3 TENM4 LRIG3 TXK CEBPD STX18 CDH8 ZIC3 SORL1 PPP4R3C RASGEF1B VWC2 GFRA1 AADAT FAM3C ADCY10 HIVEP2 ARL8B CACNB4 FGFR1 TANK NUDT9 CREM PCDH10 HS3ST5 PPP1R3C RELN TES LY96 DNAH11 ADH7 MTTP CDKN2B MLIP TCAIM KCNV1 SMOC2 LRRCC1 SVIL NR2F2 BTBD3 MAT2B LRATD1 ANKRD55 OR2F2 TEX13C BCAT1 PHOX2B ARHGAP20 HDAC9 AGA HES1 CDH18 ATPSCKMT EGFLAM BPGM GUCY1A1 PLPPR1 AKAP6 PRMT6 SLC38A11 ZNF703 PIK3C2A TMEM215 POPDC3 CXCR6 IL1RAPL2 CGA TSHZ3 MED12L OTOL1 GALNT5 SDSL LBH OLIG3 MDH1 FMNL2 XIRP2 COL23A1 NPL CCDC149 SMIM20 CCDC191 SNTG1 LRIG1 SHB TNFSF10 SERPINA1 PTHLH MDGA2 FSTL5 FOXN3 TTR B3GLCT RORA POSTN USP13 CDH5 DCAF12L1 ST6GALNAC5 DNAH7 NMNAT3 SLC38A4 PWWP2A ANK1 PRR16 FAT1 DSC1 PLCL1 EEF1A1 PDE8A ABCA1 ABTB3 ZFAND3 GC STK26 NCOA2 PTGIS OSBPL6 BCL10 SLC2A9 ARHGAP42 COL6A3 OSMR FABP5 IL6R GPR22 RSL24D1 FGFR2 CCDC42 ACSL3 SLC22A2 ZIC1 ERVFRD-1 MYPN TRPS1 GRIP2 DHX36 RALA SPATA6 SPATA13 C1orf21 HECA PLG FGF13 ZNF385D FOXP1 FAM131B DIRAS3 TK2 ETNPPL SH3GL2 PRG3 ZNF277 H3-5 SEMA3A PLOD2 TMTC2 RGMB TXNDC8 ESRRG ROR1 HK2 TRIM44 PGBD5 RFC3 EEF1E1 STPG4 JPH1 ART3 MED30 CALD1 ETFBKMT C10orf105 TRABD2B CPAP MAN2A1 GXYLT1 DNAH6 TMEM117 PPARGC1A VGLL4 MAPK4 MECOM WDSUB1 SLC6A15 RNF146 MAGEB18 SHISA3 PDP1 ROBO2 BICD1 SDHAF3 TCF12 LHFPL6 TACSTD2 TBL1Y NOL4 APOB NALF1 RAPGEF2 IFT88 LAMA3 HMGB2 SUCLG1 TFPI LNPK LGR5 VEPH1 SLC48A1 TMEM106B MBNL3 GRIA3 CYRIA ADGRL3 APLNR GCN1 ZNF407 SOCS6 ANK3 SERINC3 USP2 CD14 TTN PGM1 PPP4R3A AKAP12 PTPRQ FAM13A MAP3K7 PTAFR LRRC30 POU2AF2 LAMC1 PLAT REXO2 OBI1 CCBE1 ANXA1 NDUFS4 SLC46A2 B4GALT6 SIDT1 NT5E RP1 NGF CENPU SACK1B OMA1 PRICKLE1 LIN9 UQCC5 FGG SLC38A1 G3BP2 ADAMTS18 UCK2 POU5F2 CPA6 SLIT2 SPRED2 SESN3 KCTD3 CLCN3 PANX1 ITGB1 C14orf180 FMN2 TFEC BDNF PKHD1L1 AFG2A ATP2B4 VAV3 LCLAT1 CXCL13 TRABD2A HIP1 KANK1 LRRN1 LSR RBM47 SMARCA1 IGFALS RABGAP1L TACR3 SELE WNK1 SHOX2 CD200R1L GIMD1 MGMT LMO7 OCLN PHLDA1 RBM20 MKRN2OS GPR151 SRPK1 SBSPON KICS2 ST8SIA1 NNMT ADCY2 MITF KLHL1 SH3GLB1 FRMPD4 COX7B2 SH3RF1 GBA3 ASB17 PAGE1 TM4SF4 PITPNM2 VLDLR POM121L12 TENT4A IGF1 DAPP1 NRXN1 LRRC55 SREK1IP1 GPR171 ECT2 SPATS2L HTR1F RAP2A CYLC2 RBPMS MTDH TP53I11 UBAC2 HPCAL4 ZBTB16 TAFA2 MAML3 DEPDC1B DNAJC10 OXTR LUZP2 PCED1B POLE4 OTOR MYO10 GPC4 NAALADL2 DLC1 TBC1D1 OR6M1 FAM107B SELENOT B3GNT2 NDFIP1 CDHR3 LIMS2 PDCD6IP SINHCAF ZNF592 GPAM CDH6 SORT1 ADGRG6 ZDBF2 TSPAN18 CSNK1G3 TCEAL8 ATP6V1H MMADHC DUSP5 NPVF KIAA1217 XPNPEP1 B3GALNT1 GALNT13 GLRA1 PRR5-ARHGAP8 PRKCH EXT1 HIF1A LRRC70 VASH2 EHF PIK3C3 LEAP2 AK5 COL14A1 FNDC3A SLC9C2 ACTN4 SIPA1L3 PTPN23 SLC8A1 TWIST1 KRT8 PAG1 RHOU INSYN2A ATP13A4 PTX3 YWHAB EFEMP1 NAV3 ADAM22 DLG2 CNOT12 ADRA2A TNN CDK1 MRTFB TACC1 ECHDC1 ZDHHC14 NMUR2 GREM2 EGLN3 ANK2 KCNK9 HS6ST1 INVS TNS3 KHDRBS3 SYDE2 CP ATXN7 PTBP2 RDX SKAP2 SP4 TAS2R1 ESR1 E2F7 TMEM120A KCNE4 GHR ARMC2 LEPR SMPX CCL16 TMEM68 ARHGAP32 PTGR3 ARHGEF9 SGK1 GCA SMYD3 PITX2 TOMM6 IDH1 PTPN14 NAP1L2 MMP20 PDE4D SPMIP3 PTCHD4 ASAH1 ID4 NEDD1 SLC35F4 CD36 CNTNAP2 HYDIN MTNR1A ZP4 ETNK1 ST8SIA2 KBTBD8 IVNS1ABP KAT14 TAB2 FBXO38 ARG1 MSR1 PON2 ALOX15B GABRB2 RPS6KC1 ASB18 PDE1C JADE1 BNC2 SLC16A9 PMVK NCKAP1 SPSB1 NEDD4L OVCH1 ANXA10 STPG2 SPANXN4 ATP6V0A4 PLXDC2 PLK2 ADAMTSL4 TMTC3 EPB41L1 COMMD7 GTF2IRD1 PCSK1 PRDM14 ARL4C TP63 CDK20 ARHGAP22 ADGRB3 FANCF NTRK2 HEXB GSG1 ANXA3 BMPER NOVA1 IL15 DDX18 VPS13C MINDY4 TMEM200A DIPK2A MMP16 LBR DPYS P2RX3 CD226 SC5D NFIB IL7 ALCAM TNFAIP8 PCLO EXOC6 RSU1 ATRNL1 XPO1 MB21D2 NKX2-6 APOA2 LRRC7 FBXL17 FAM171A1 SYT1 SLC1A1 LRRTM4 GCSAML MBD4 SRPK2 MGAT4C PROK2 AGK NUAK2 SYNPO2L FBXL4 KCNV2 NUP35 MRPL55 FZD4 MYO1B PBX1 SSH2 STMND1 TNNI3K LRGUK XYLT1 ASAP2 SH2D4B HTR1A PRR20C BOD1L2 COL1A2 TMX4 RASAL2 AR ACYP2 LYPD1 GNG12 RPL15 OSBPL9 RFPL4B CNIH3 INPP4B RARB IGSF11 KITLG CPQ MEI4 MBL2 URAD TET2 PPIB SLC24A2 PPP1R12B YTHDC1 JAK2 SCN2A CYP2R1 PRKACB ITPR2 TIMM21 NCK2 LAMB1 LLPH APBA2 SLC16A7 IMPG1 ITGA8 SYT4 COLEC12 VAC14 RIOK1 NENF LRFN5 SPMIP2 TMEM178A GZMA ADAM12 ZFP57 FUT9 STK39 PROK1 GNAI1 RAD23B IGFBP3 DDX53 DCBLD2 CACNG1 SATB1 MED17 RAPGEF4 FNDC3B TCF4 CSN3 CNKSR3 HYI CDH7 SCN8A GLDC DDX10 TTC23L CADPS2 DPP10 ANO6 LYZL1 PTK2 UPP2 OR2D2 ELMO1 NELL2 TENM2 HTR1E IFT57 CALCRL MAN1A1 ADAMTS12 SAA1 ZNF385B LHX5 AGFG1 FAM181B KLHL4 RMND1 LYST NTF3 CHST8 C18orf54 ASB13 CNTN4 IL2RA LIX1 BCHE GOT2 DNER KCMF1 SMNDC1 UTY LINGO2 BANK1 DCC SH3BGRL SPHKAP PRDM5 SEMA5B TKTL2 SLC19A3 GRXCR1 HOXA1 MYLK AGTR1 CCDC81 PABPC4L TRAM1L1 MAG UST INHBA MAB21L2 DMXL1 NUDT12 CDH12 MS4A5 ADGRG7 GOLGA7 GADL1 CHRM3 ANKRD30A HSPG2 PDGFD CELF2 CLVS2 PCDH7 GPHN C2orf80 BHLHE41 DUSP26 GNRH2 KEL SLCO6A1 PPFIBP1 PTN ARL4A PON1 DCSTAMP TMEM135 BARHL1 NRP2 CCDC172 STK24 CTNNA2 AHSA1 CTAGE1 VWDE PIK3CG COLEC10 CNKSR2 PKHD1 GATA4 PGCKA1 RAB12 SNCAIP APOBEC4 GYPC DNAJC1 HABP2 TP53AIP1 ZIC4 TRIB1 DSEL SLC39A10 LUZP4 UBE2E3 SST FIGN ANO10 PHF8 JCAD GPR149 DDX52 NLGN1 FHIT FAM234A RASSF9 AKNAD1 SLC35F5 CRB1 AMDHD1 GRID2 RTRAF TM9SF2 OR51E2 GALNT7 BIRC3 NR3C2 TBC1D2 DPH3 APCDD1 SCN10A LNX1 DYNC2H1 KLF4 TMEM106C RBIS PCMTD1 RNASE9 EMILIN2 NANOS1 PRORP EFNA5 HPDL KDR PTPRM ATG10 WDR72 ANKRD17 UFL1 NRSN1 LCA5 HMGCLL1 FIBIN MAPRE2 CTTNBP2NL FAM114A2 SLC35F3 AKAIN1 UGT8 GJA1 ACSL6 AREG CYP26A1 ATP1B1 SLC44A1 IGF2BP3 RASSF10 CDH9 SYBU SCTR CTSC CNOT10 AKAP5 GMDS UCN3 SPP2 CRISPLD1 TMEFF2 GRM3 SORCS1 NAP1L3 CCDC7 ZFPM2 FOXI2 SOX11 RTN4 TRIM9 ISM2 RYR2 RGS21 RAPGEF6 SCN5A ADAMTS3 FRZB AP1S3 RND3 SLC15A5 LAPTM5 SLCO3A1 SPPL3 ARHGAP21 FAM186A TSSK1B ASCC3 NUCKS1 AIMP1 NRXN3 MTNR1B UBE2W TIAM2 KCNIP4 DPH6 LITAF GPC6 SCLT1 HNMT SLAMF1 DCTN6 KCNH4 LDHB MSTN KPNA3 NCAM1 RPL26L1 PLXNC1 DCP2 FREM2 HMBOX1 TNIP3 HEMK2 NCOA3 PLCE1 ZNF367 GAPVD1 CDC42EP5 RHOBTB3 GPATCH2 LIF ISX ARID1B PAM CSTPP1 KIF21A TTLL2 PIGS SYPL1 CD34 PPCDC PDK1 SLITRK1 EPHA4 LAMA1 PPFIA2 C11orf58 ZBTB20 NKAIN3 STRA8 CYSTM1 NMBR GRAMD1C DNAJB6 LMTK2 ZNF281 IMMP2L TRIM42 NID2 COL11A1 ARB2A CREBRF TFAM FGF18 MED13L HCCS ACSL1 SMAD2 SLC25A28 UNC13C MRGPRX4 AHI1 KIF26B PPP6R2 PIK3C2G CAMK2D TNIP1 TBC1D9 ACADM TLCD4 ANO1 LMNTD1 GDNF FRMD4A MAPRE3 APLN STK3 LAMB4 ACO1 CNTN6 THUMPD2 MRPL1 CLSTN2 POPDC2 ASAP1 DHX32 UGT2B10 KLHL13 CCDC125 CCL28 PAWR CSMD3 CNTNAP5 KDM2B PABPC5 ADAM9 GRB14 PSMB5 CD47 PRG4 PGS1 GCNT1 DOCK4 SETMAR EPHA3 TNFRSF11B FOXC1 SLCO4C1 HEG1 TRPM6 SOCS5 ADGRL4 SUCLG2 ASH2L CHMP1B DCLK2 SLITRK6 SRBD1 RSRP1 RAI14 FSTL4 DKK2 MLANA METTL24 TBX5 DERA LRRC4C FAM241A CDK19 AMPD3 SLC24A4 MYC CTTNBP2 ETV1 LRRC3B SYT16 GPR45 PDLIM1 RTKN2 AKAP13 TM4SF5 ADD3 TLL1 HOPX PPDPFL SP3 ZNF808 KIT NFKBIZ SGCG REG3G TSHB PDHA2 NBEA DLEU7 PLEKHA5 FNTA STOX2 LDLRAD4 LUM NKAIN2 FGF20 AP3B1 AJAP1 NAB1 OR6Q1 SLC5A3 STMN2 DOCK9 OSTF1 CDCP2 ABCA13 SMAD4 LRP1B THEMIS AFF2 IRX2 ADCY9 AIG1 CSMD1 UGT2B4 MAP4 CRYGN MCF2 TAF1L ST6GALNAC2 FBN2 JMJD1C MCM9 SLC37A3 HTR3C ATP5MC3 PTPRR MRGPRX1 GJB7 TMEM178B USP25 KCTD8 NFXL1 PTPRD PPP2R3A SLC35F2 DCDC2C GABRG1 GPALPP1 MGAT5 PDE8B BATF2 NPPB FOXF1 SELENOF SH3D19 FGGY PKN2 RALYL C1QL3 NFASC ARMC3 DCUN1D1 TNS1 NELL1 TRAF3IP2 CST7 BMP4 KCNQ5 GRIK2 FZD5 SH2B3 IFT74 MBP FKBPL TNIK YTHDC2 SESN1 RAP2B NR1H4 CAPN13 MID1 DGKB LRP2 HSPA12A EPCIP DHTKD1 PACRG PHF3 NLRP3 ZC3HC1 TPBG MYOF MC4R C11orf87 ANO3 EPS8L3 UQCRFS1 DHRS3 ACSS3 ZBTB10 FYB1 ESD P2RY14 SOX5 TIPARP CUL1 IRX1 ERICH3 COL22A1 NEMP2 LMNB1 TNFRSF21 SLC14A2 SNX16 KCNAB1 FRMD4B B4GALNT3 ST6GAL1 LARP7 GTF2A1L DNAH5 CAAP1 POU4F1 CCDC3 TAL2 MTR CNTN5 CAMK2G RANBP3 SULT1B1 PLD1 CABLES1 KCNH7 METTL4 KLF5 COL9A1 HPSE SLC22A1 PCDH18 MYO16 MUC6 TBX18 THSD7B SLC7A8 BRF2 UPK1B PCDH15 EXOC6B

Column: NIHMS2085662-supplement-5.xlsx-Table_S5B-Nearest_Ensembl
Genes (1368): SASH1 SGK1 EFEMP1 APLNR XPNPEP1 JAK2 PNPLA1 PPP4R3A XYLT1 CLDN22 FAM131B DCLK2 GALNT7 PRDM14 STXBP6 SPPL3 INTU ACSS3 USP13 EDNRA PTPN23 PPP1R1C NAALADL2 TNIP3 ZNF277 TSPAN18 B3GALT1 BRF2 TMTC2 TANK TRABD2B RABGAP1L PMVK ANK3 SH2D4B HHAT MGST2 HOXA1 GPR171 RPE MAP1LC3C POU2F1 GRXCR1 L3MBTL3 DPP10 IVNS1ABP RMND1 BATF2 ASAP2 LDHB ZC3H15 RP1 NCAM1 KAT14 NTM EVI5 CSMD3 MME SMOC2 TSHB PON1 POU5F2 ST6GAL2 POT1 RORA KPNA3 PTPRT HS6ST1 PDGFD FAM114A2 ABCA1 FBXL17 MITF FOXP1 COL6A3 NKX2-6 TTR TM4SF4 LRP2 FANCF SFRP5 NKAIN2 ARL5B GJA1 MEI4 LIFR GCLC HOPX CCDC42 GTF2A1L BNC2 MTMR2 VWDE KCNV2 APOA2 ZFAT ADAMTS3 HMGB2 SLC2A14 AP1S3 NEMP2 CYP4A11 AKR1E2 DDX50 SLC14A2 EEF1A1 C1orf226 PCED1B BCAT1 RTRAF TNN ADRA2A HPDL SPART TTLL2 SNCAIP TP63 PTPRQ MYLIP HYI PPFIBP1 SNTG1 CDH9 HABP2 EIF4E ERICH3 CCNY CD180 KCNH7 OVCH1 SYNJ2 RAP2B MED17 TFPI AUTS2 NGF SCTR PDE7B AIMP1 CDK1 DLX6 PLA2G12A UPP2 DUSP26 SPANXN4 WWOX LMO7 RCOR1 ZNF703 STATH MTR ZBBX RAB12 ACTR3B MGMT ACSL6 CCDC81 DNAJC24 ZNF385B CAMK2D IFRD1 SH3D19 PTGIS DLEU7 UNC13C ITSN1 SLC5A7 PPP4R3C AMDHD1 AGK NFATC1 CLSTN1 PSMD5 TMEM47 ADAMTSL4 EGFLAM OTOR AHI1 SLC25A31 STOX2 THUMPD2 ZP4 C10orf105 NBAS MEF2D RSRP1 RPA3 LLPH FAM234A GRAMD1C CAAP1 XKR9 ALOX15B SLCO6A1 MTTP MRPL1 TNS3 FHIT AADAT NYAP2 SLC35F6 DHFR HTR3C PCSK1 SLC1A3 SOCS6 NFIB CDC42SE2 POU4F1 WNK1 STPG4 GAS2 NEGR1 TMEM178A MYLK PLG TIMM21 ZC3H13 GMNC STK33 MAP4 SORCS1 CEP78 ADGRA3 PDLIM1 SLC24A2 SMPX HK2 TMEM215 SACK1B KCTD3 AJAP1 DDX10 PRKACB FHAD1 MECOM PDE9A PLCH1 CXCR6 PAG1 INSC KICS2 TMEM135 TBX18 SERPINB5 CNOT12 GPAT3 MTNR1A DENND2A TAS2R1 DEPDC1B ARHGAP32 IFIT3 RASGEF1B GPR135 VEPH1 PLCB4 TMEM178B FSTL5 LRFN5 RFPL4B ATXN7 KYNU TTN NNMT MCTP1 CDH18 POSTN TNFRSF19 DDX1 CACNG1 LRIG1 OR6Q1 LBH CUL1 LRMDA YTHDC1 PRMT2IP RALYL TACC1 PPDPFL GRB14 KBTBD8 PWWP2A TLCD4 ID4 DROSHA KCNK9 TMX4 TBC1D1 ST3GAL5 LRAT GNPNAT1 CTNND2 HTR1F TBX5 NPPB LIMS2 MBIP AGA ZNF33B UTRN PSMB5 CXXC4 AREG STK3 LHX5 SLCO3A1 DCBLD2 EXPH5 SUCLG2 TMEM150C GYG1 MBL2 DIPK2A ANK1 FBXL4 TAL2 FAM3C FAM9B WDR72 PDE1A WDSUB1 LAMC1 TLL1 ZBTB10 KDM2B SC5D PTK2 PTPN14 TIAM2 ATOH1 GUCY1A1 FGF18 AK5 MTDH CDC42EP5 CDK20 LMNTD1 CNKSR2 TWIST1 STK39 CLVS2 MAGEB17 PTN RDH14 ST18 B3GLCT VPS50 TM4SF5 RBMXL1 OPRM1 DYNC1I1 VAV3 PABPC4L FGG DOCK4 FKBPL TMEM120A PRKD1 TP53AIP1 VAC14 KIAA1217 PTPRD DSEL SESN1 KIRREL1 PPP6R2 CCDC149 NR5A2 PGS1 C2orf80 MGAT5 SIPA1L3 LEPR NT5E SOCS5 TAS2R16 MRTFB ZWINT C12orf71 ACADM GTF2IRD1 PLK2 NCAM2 IL7 UFL1 NMUR2 PRR5-ARHGAP8 ECHDC1 BACH1 PRORP NUDT9 DPYS RPRM ZC3HC1 HMBOX1 PCSK5 FRZB CPAP HHIPL2 AHSA1 MRPL3 FGF13 COX4I2 RFK MID1 KCNS3 GOLGA7 WWC2 SDC1 LITAF IFT74 MYO1E CCBE1 TFCP2L1 DCP2 SVIL NXPH1 ATP13A4 KCNC4 TET2 TEX50 TRIM42 PDZRN3 ASH2L PRICKLE1 HEXB TMTC1 FUT9 DNAH5 NDUFV2 PCDH18 ZBTB16 CADPS2 HES1 SPATA13 LRRC7 PREP SMYD3 ANKDD1B TBL1Y AP3B1 ROBO1 NUAK2 DMAC1 NEK7 INSYN2A DHX36 ADGRL4 SCN8A FIGN HIVEP3 PIGS LHFPL2 SLC46A2 DCBLD1 PRMT6 SLC35D1 ACKR4 ATG10 ATP2B4 NEDD4L ADH7 PITX2 SP3 SLC15A5 BPGM EXOC8 ZNF281 HIF1A SLC24A4 PABPC5 LRTM2 PIK3C3 R3HCC1L LAMB1 NUCKS1 RTN4 ZNF182 CYTIP LBR RGS18 CCDC71L RPS6KC1 SCN5A DAOA MAPK4 TENM4 PLCL2 SULT1B1 FOXN2 MYOF ZFHX3 CD200R1L MYH15 EPB41L3 CHST8 ST6GALNAC5 SYNPO2L HUNK CETN3 CACNB2 ARHGAP21 TNIK DAPK1 CHML UBAC2 EXOC6 SMAD4 LCA5 ADGRV1 FGFR1 RAP2A FZD1 REG3G MAPRE3 MOXD1 MINAR2 MKRN2OS TEX13C ARMC2 CPQ TENM3 VLDLR IL1RAPL2 CTSC XPO1 ZIC1 POPDC2 BPNT2 PPP1R12B ZBTB49 METTL4 PHF3 GBA3 KCTD12 ANXA1 ARHGAP18 IKZF2 TAFA2 HSPG2 ZFPM2 ETV1 DNER ARMC3 SLC46A3 JADE1 OLIG3 TXNDC8 PTGR3 SEMA5B NBEA CNIH3 RSL24D1 FMNL2 MMP20 SH3RF1 SMAD7 TKTL2 BHLHE41 RAG2 STK24 NR1H4 ZNF367 PBX1 EPCIP URAD TBC1D9 ASB18 TPO ACSL1 RASAL2 CNTNAP2 GFRA1 SATB2 STK26 FRMD4A GRIK2 ADAM22 STARD3NL ASAH1 PLCL1 KCNMA1 GCN1 ST6GALNAC2 MAT2B CD226 FAT1 ISM2 BZW2 LNX1 ANXA3 OTOL1 NANOS1 HYAL4 CSTPP1 USP54 FBXO38 LRRC4C SUCLG1 LYZL1 FAM241A ZBTB18 ISX SYT1 ELAPOR2 PPIB CYP26A1 LYST PPCDC RNF32 PGM1 COX7B2 UBE2W DOK6 ANO3 THSD7B SDSL TRAPPC9 PLD1 DCDC2C GBE1 MYOZ2 CCL16 TPBGL RIT2 CALD1 NRG3 PPM1H SELE ATP6V0A1 SMARCA1 PRELID2 THOC1 GLDC COL23A1 ATRNL1 ZFP57 GXYLT1 NLGN1 SLC34A2 ABCA13 GRM3 CAPZA3 VEGFC SLC35F3 KEL PCDH7 CD200 ZCCHC2 INHBA TMEM45A ZIC4 CYSTM1 SESN3 ITGB1 SCHIP1 NALF1 SH3GLB1 NOL4 MAP3K4 ESR1 P2RX3 NUP35 SAA1 SBSPON SP4 PDP1 DKK2 GREM2 TSN IMMP2L UBE3D ADGRB3 MC4R BTBD3 GLYATL1 CTNNA2 COL12A1 IPO5 CNTNAP5 CLDN14 NELL2 TACSTD2 UBE2E3 TEAD1 CDH12 SMIM20 NMBR MCM9 FAM107B JPH1 TLK1 DCTD CD47 ZDHHC14 ARID1B FOXI2 MLANA SRPK1 TEX47 NUDT12 UQCRFS1 PHOX2B PRR20C CDH5 TNFAIP8 RBM47 MAML3 RASSF10 DNAH6 CDH8 CTAGE1 KCNU1 RPL10L ZDBF2 LIN9 FBN2 TRIM9 SCLT1 RICTOR OR2D2 LDLRAD4 DNAJC1 SCIN COL4A1 CNTN4 COBL NALCN SPATS2L SRPK2 ZNF407 GPR45 GC BANK1 FGD6 LINGO2 NPY5R GYPA DNAJB6 ATP6V0A4 ROBO2 IQGAP2 FSTL4 TBXAS1 MRGPRX1 ADD3 PGCKA1 EPHA3 AKAP12 ARHGAP22 CAPN13 COL25A1 GATA6 ARSB NMNAT3 SNX16 CYP2R1 FBXL7 MGAT4C C18orf54 SYBU PID1 LRATD1 DYRK1A PLAT BDNF PPP2R3A TM9SF2 CNKSR3 OLFM3 SPHKAP NDUFS4 PKHD1 MUC6 PAGE1 SORL1 SHOX2 PAPSS1 SLC2A9 PHF14 TP53I11 ADGRG7 TNFSF11 KLHL4 HSPA12B INPP4B MAG THEMIS PIRT BARHL1 UGT2B4 DERA CNTN5 SAT1 STMN2 SREBF1 IDH1 RGS7BP SETX ANO10 LAMA3 CACNB4 P2RX7 ADGRL3 FEZ2 BMP4 KLHL32 SLC37A3 PALLD LUM ADAM9 TCF12 COLEC12 BOD1L2 SLC22A1 LY96 MYO10 MMADHC SREK1IP1 FREM2 DIRAS3 GADL1 PLXDC2 SOX11 SDHAF3 NAV3 ERAP2 RYR2 RALA RASSF9 GPATCH2 KCNJ3 SELENOF TXK ETNK1 ANKRD30A OBI1 PAWR COL1A2 SLIT2 ELOVL7 DLG2 IGSF11 SLC25A28 TENT4A CAVIN2 ADAMTS12 TMEM117 DCC PLA2R1 SPANXN1 TCAIM PTPRM SLC35F4 HIP1 GRIA3 FOXC1 NLRP3 ARL14EPL NAP1L3 NAP1L2 NRXN3 MSR1 TRPS1 EEF1E1 ZNF592 UGT8 QTMAN BICD1 SLC7A8 NFXL1 NCOA2 ACSL3 GAPVD1 SINHCAF APOB VPS13B PPP1R3C CLEC16A STPG2 SFXN5 CARMIL1 TECRL YWHAB RELN DPP4 CCDC196 PPFIA2 ANK2 DHX32 IRX2 MROH2B TM4SF20 FYB1 NTF3 ASB13 ECT2 AKNAD1 EIF1B KCNJ11 FSCB ETNPPL CXCL13 SOX5 CLCN3 DCSTAMP IGF1 TMEM144 VWC2 LRRC30 DAPP1 RARB LAPTM5 HYDIN PDE8B SYNPO2 AKAP6 KHDRBS3 PSME4 FMN2 LRRCC1 PHF8 RBM25 PHLDA1 AIG1 FGFR2 LIF SLC9C2 PLCE1 AKAP5 GJB7 GPR26 C1orf21 TRIB1 TGFB3 CGA SLC16A9 FZD5 SPCS3 MARCHF1 CAMK2G TBK1 LRIG3 NDFIP1 RAPGEF4 ABTB3 IL6R NR2F2 OR2F1 FOXD1 PKN2 HDAC9 KCNAB1 BMPR1B DHRS3 GLRA1 USP25 SIDT1 HECA PLEKHG1 HPCAL4 MED13L CERKL GASK1B GCNT1 RXFP2 CCDC33 ANAPC10 MAPRE2 ELMO1 ASB6 DHTKD1 HACE1 CYLC2 FOXF1 ANO4 TACR3 PDE1C SMARCA2 RPS29 C14orf180 CNN3 TNIP1 CPA6 YAE1 SDCBP RIMS2 CLEC2L PIK3C2G ARL4A PTPRR ADAMTS17 CSN3 TSHZ3 EML5 SATB1 RBPMS HS3ST5 KITLG PDHA2 ASAP1 FGFBP3 IER5L RPL15 BMPER PON2 FAM171B IZUMO3 ATP1B1 B3GALNT1 GYPC NID2 CHAC2 NECTIN3 CSNK1G3 CLK4 VANGL2 SLITRK1 SLAMF1 GRIP2 PCLO ATP6V1H SLITRK6 PTAFR MFSD1 MSTN FIBIN OR51E1 ARG1 VPS13C FNDC3B CDCP2 CDKN2B ETFBKMT AMPD3 PTCHD4 ESRRG SSTR4 USP2 PLD5 ZSWIM2 PLPP3 CD34 KLF5 LRRC70 NTRK2 B3GNT2 OSR1 AGFG1 CDH6 RND3 ST8SIA1 DCAF12L1 HIVEP2 PRG3 LIX1 CCSER1 IGF2BP3 ERC2 TNFSF13B RNF146 TTC23L SLC38A1 NEDD1 GATA4 DIPK1A RANGRF VGLL4 GMPR ERVFRD-1 SYDE2 CALCRL KIF2A LMNB1 LGSN CD38 IL15 CNTN6 ACO1 GSG1 ADAM19 NCKAP1 CDHR3 PITPNM2 G3BP2 KANK1 ARL4C P2RY14 OSMR ARHGEF9 EPS8L3 C11orf58 C1QL3 SYT16 PACRG EPC2 DYNC2H1 DSC1 TENM2 GNRH2 DAAM1 PROK2 IMPG1 STRA8 AR EFNA5 SPSB1 COLEC10 NRSN1 FZD4 DDX52 ARL8B CWF19L2 PACRGL FASLG TSHZ2 SLC5A3 CFAP299 CDH7 FAT3 HSPA12A KIT KCNH4 PICALM LRP1B PTX3 TMTC3 NCOA3 ANO6 DACH1 CBLB UST LEAP2 SPMIP3 GPD2 ESD EDAR UCN3 RTKN2 PRDM5 TSSK1B SLC5A12 CYP26B1 DEUP1 TK2 RIOK1 ADRA1D PALM2AKAP2 EPHA5 LAMA1 DOCK9 RNF180 CRYGN AGTR1 ACTN4 SLC35F2 STAU2 MLIP MOCS1 DPH3 SLC22A2 SOX17 MMP16 PDE8A C6orf58 RANBP3 LRRC55 EPHA4 DDX18 TRIM44 ADCY9 SYT9 GPC6 SHISA3 UBE2V2 MYRFL EGLN3 APBA2 BCL2L14 SNAP25 SERPINA1 EXT1 ECRG4 BRINP3 FDX1 SLC16A12 JMJD1C FCRL2 NBPF6 RAI14 PDC DNAJC10 TMEM106B CYRIA PDE11A ADAMTS18 OMA1 BCHE ALDH1A1 ITGA8 MAN2A1 MB21D2 OSTF1 KCMF1 XIRP2 ANKFN1 TMEM161B TBC1D2 PALS2 LYPD1 SORT1 SETBP1 TFEC FGF2 PRR16 ARB2A NRP2 SMNDC1 UQCC5 CTTNBP2NL GABRB2 ALCAM GHR ARHGAP20 HCCS PIK3CG DORIP1 B4GALT6 CSMD1 ZNF711 CCDC3 FLNB SLC6A15 CPM SH3TC2 PANX1 FAM180A GALC CDKL4 EPB41L1 NAB1 RGMB TMEFF2 ADAM12 KLF4 GPC4 FBXO15 SRGAP1 C7orf78 RDX LIG4 OR51E2 DLC1 KCNIP4 GMCL1 CSNK2A2 CHMP1B KPNA1 GNG12 KLHL1 SLC19A3 EMILIN2 SETD2 AFG2A LRRC3B SEPTIN11 PPARGC1A PLEKHA5 RHOBTB3 CALB2 NOG GCSAML TRAF3IP2 STAC ANO1 PLOD2 MYC IRX1 P2RY1 DCTN6 KRTAP19-8 HPSE IL13RA2 DEPDC1 TMEM212 RNASE9 PEX5L ASB17 F11 AFF2 YY1 PPP1R2C CENPU DUSP16 HEG1 TRABD2A RAPGEF2 MARCHF11 LRRN1 BMP10 UPK1B CHODL ANGPTL3 RBMS3 PTBP2 RHOB MAST4 C7orf33 CCNG1 METTL24 SRBD1 LRRTM4 MAPK10 KCNV1 GCA CDCA7L KIF21A NFASC SHB TPBG PCDH15 VAMP3 EEPD1 ANGPT1 LUZP2 B4GALNT3 MYPN MRAP2 FAM110C CSTF2T DDI1 SMIM32 SORBS1 PDE4D MYOM2 FGF20 CNOT10 KDR FBXO33 COL22A1 MED30 TTC21A GUCY1A2 DGKB CTTNBP2 NDST4 DUSP6 CRB1 ADCY10 ZFAND3 ADCY2 ZNF808 SLC38A4 TMEM200A POP5 LGR5 NELL1 SH3GL2 TNFRSF21 GRID2 GPM6A NOX4 BIRC3 H3-5 SHTN1 ZIC3

Column: NIHMS2085662-supplement-5.xlsx-Table_S5B-Gene_Name
Genes (1361): SPSB1 FAM234A CAVIN2 APOA2 KCNH4 NEDD4L USP2 ADCY2 NMUR2 ST8SIA1 CETN3 FASLG FGFR1 CLSTN1 EPHA5 CCDC149 LRRC7 PPP2R3A GUCY1A1 NCOA3 CSTPP1 LAPTM5 UPP2 FBXL17 CDKL4 TNFRSF21 CACNB2 TMEM150C SOCS5 INTU ANGPT1 ADGRA3 ECRG4 RAG2 STPG4 SLC15A5 RNF32 MYO10 PPP1R12B PAGE1 ZBTB18 GPR26 SOX5 NID2 SLC16A9 IL13RA2 GPC4 PRDM5 FANCF OR51E2 PPCDC TFCP2L1 OBI1 LRTM2 CYRIA NTF3 PLCB4 ZWINT RASSF9 BZW2 PIK3CG TEX47 DOCK4 NEGR1 PLD1 EDAR TMEM212 ZBTB16 RPL15 RGS18 DAOA ESD RPL10L TTR GMPR PLEKHA5 NOL4 ADGRV1 TACC1 BOD1L2 STARD3NL PTGR3 IMPG1 C10orf105 TMTC1 TENM2 CENPU KYNU CHMP1B TMEM178A DCLK2 STK33 SESN3 CTTNBP2NL DAAM1 MAG PROK2 SLC16A12 ZC3H15 VWC2 KCNU1 PMVK VWDE TMEM106B ADAMTS18 PLCL1 LRMDA NUAK2 INSC COL22A1 SDC1 GPR45 ITSN1 LY96 TM4SF5 FOXC1 OSMR IRX2 MAP3K4 SLC38A4 UBAC2 DDX50 FOXD1 XPNPEP1 TMEFF2 ATXN7 CNN3 RALA TMEM215 NFIB CSN3 IFT74 SORBS1 ATP6V1H STK24 MAPK10 SASH1 FAM107B KHDRBS3 INHBA LMO7 TLK1 ST3GAL5 STK26 METTL4 SELENOF CDH18 GPD2 ZNF277 SLCO6A1 CTAGE1 DHTKD1 GCLC ZC3HC1 RNF180 GADL1 OSR1 CDKN2B PTPRM CTTNBP2 GLDC ALDH1A1 CTNNA2 RTKN2 ASB18 LRRC3B PRDM14 IL1RAPL2 LYPD1 GLRA1 HACE1 SUCLG1 THUMPD2 DSC1 DGKB LBH FOXI2 NUP35 MSR1 SCTR SLC5A3 CXCL13 ECHDC1 ASB17 SH3GL2 LAMB1 MAGEB17 PPP1R2C HPDL RBM47 FAT3 ARHGAP21 HOPX ARHGAP18 SLC2A9 DCC GRAMD1C TPO EXT1 LLPH RPE VPS13B FMNL2 CDH5 LUM ADAM22 FZD1 ZFP57 MTR TP63 CDCP2 FMN2 ADGRB3 TNIK STXBP6 ETNK1 VAMP3 HK2 SNTG1 SACK1B YWHAB RFPL4B CSMD3 DIRAS3 WWC2 ERAP2 ARHGEF9 TAS2R1 ISX SHB SCN8A RAP2B CPAP GRXCR1 AP1S3 CNKSR2 ISM2 LEPR MB21D2 FAM9B FBXO38 EIF4E TMEM117 CLDN22 PABPC5 NRSN1 ANO4 PRR20C HSPG2 PTN PPIB PDC JADE1 CYLC2 C7orf33 TNN PTBP2 COX4I2 ECT2 NAP1L2 ACKR4 FGF18 RALYL SLC38A1 AREG CD34 PACRGL KLF5 CD200R1L SLC46A3 ARG1 KCNJ11 CCNY ANKRD30A SOX11 CHAC2 FUT9 TTC23L TBC1D1 SYNPO2L PCDH15 PPP1R1C RASGEF1B MEF2D SDHAF3 DNAH5 FZD4 PSMB5 CD200 COX7B2 NXPH1 SC5D ACSL1 DCTD AKAP12 PDLIM1 CD47 CCNG1 KLHL1 PHF3 CSMD1 RBMXL1 DYNC2H1 TBL1Y ANO3 ETFBKMT SLC35F4 GALC SRGAP1 NUDT9 VAC14 COL1A2 SLC35F6 OR2F1 HSPA12B GCN1 MAPK4 LRRTM4 SETBP1 CCDC196 CAMK2D FBXL4 ADCY9 LIMS2 SGK1 NFATC1 STK3 DEUP1 NANOS1 EMILIN2 RYR2 PTK2 MTTP ARL4C NAB1 EFEMP1 LYST ZFHX3 NCOA2 EVI5 EPS8L3 CWF19L2 PLCE1 ZNF281 RIT2 USP25 LRRC30 CSNK1G3 COL23A1 FGD6 GNRH2 NR1H4 SPHKAP UST FZD5 KCNAB1 PTPRD ALCAM SMPX B3GLCT FLNB MGAT5 GAS2 PRR5-ARHGAP8 PCSK1 CYP2R1 FSTL5 SLC34A2 REG3G CERKL MAP1LC3C TRPS1 ASH2L DPH3 ARL5B HDAC9 PRMT2IP JMJD1C TMEM120A SFRP5 TXK SERPINB5 BIRC3 ASB13 HMGB2 RPA3 DNAJC24 MMADHC CNTN5 SYT9 STPG2 NGF FBN2 LRRC55 NDST4 SNX16 AJAP1 TACR3 LIG4 PLPP3 DEPDC1 TM9SF2 SEMA5B BNC2 EEPD1 AKR1E2 SMARCA1 SERPINA1 SSTR4 BMPR1B SLC35F2 R3HCC1L TFEC TNFAIP8 RCOR1 CDK1 UQCC5 VEGFC ANXA3 LRRN1 TRIB1 TK2 PTPN14 PGM1 STMN2 ADAMTS3 TBX18 THOC1 TENM3 SESN1 GPR171 ANO1 ZCCHC2 POU4F1 DHX36 TMEM178B SPMIP3 KCNIP4 GRB14 TBC1D9 PAWR TIAM2 MEI4 ASAP1 SLAMF1 ANK1 IL6R HYAL4 COBL CCDC3 UGT2B4 FEZ2 LIX1 UQCRFS1 RAP2A SLC7A8 SMARCA2 EPB41L1 PTPN23 PRORP POSTN GRID2 PIRT ACSS3 DPP10 URAD CCBE1 HTR1F CADPS2 PSME4 OLIG3 GCNT4 ZP4 SLC22A2 PREP STAC SMAD4 SP3 DPYS GCA KICS2 ASAH1 KCNMA1 PPP4R3A TRAF3IP2 SNAP25 SLC46A2 CHST8 NRXN3 GYPA OTOL1 PKHD1 C12orf71 NDUFS4 NLRP3 CDHR3 GATA6 RMND1 PTPRT ETV1 TENM4 SMAD7 ATRNL1 PITPNM2 DHFR CNTNAP5 CDCA7L FGF13 SORL1 ADRA2A AR ADH7 RPRM EML5 GPR135 POU2F1 PIK3C2G MRTFB LCA5 ADAM12 KLHL4 ALOX15B TRABD2B PPFIA2 UTRN TAFA2 P2RX7 B3GALNT1 GBA3 ZSWIM2 IRX1 CD180 NCAM2 AK5 YAE1 ZNF33B DYNC1I1 NCAM1 AHSA1 P2RX3 BHLHE41 EPHA3 DOK6 STK39 RAPGEF2 FAM180A NEDD1 FSCB AIG1 ADGRL3 RORA COL6A3 LRP2 SFXN5 TNS3 SH3RF1 SPANXN1 PITX2 CRB1 TWIST1 NAALADL2 RICTOR NYAP2 ACTN4 SLC14A2 DNER STRA8 ERC2 FKBPL DCP2 NDUFV2 KIRREL1 SPATS2L ARHGAP32 DHX32 MME HPCAL4 PLCH1 TMEM135 USP13 JPH1 CXXC4 PBX1 SH2D4B KAT14 TANK FREM2 CNTN6 TAS2R16 TACSTD2 SULT1B1 MAT2B UNC13C RGS7BP AMDHD1 LNX1 EIF1B TNFRSF19 OR6Q1 CDH7 GRM3 ZNF385B GRIA3 IL7 ZNF703 LYZL1 GPATCH2 SYDE2 SLITRK1 GNG12 YTHDC1 GALNT7 SELE EXOC6 MAP4 CCSER1 KCNJ3 SREK1IP1 PLK2 ACSL6 EDNRA CNIH3 SLC35F3 ITGB1 ACO1 HPSE OLFM3 DYRK1A DORIP1 ACADM ABCA1 CUL1 ADCY10 MYOF ST6GALNAC2 NBEA PGCKA1 AHI1 OSTF1 CNOT10 TMTC2 SDSL GALNT13 PKN2 GJA1 MTNR1A PID1 SLC19A3 TEX13C CAAP1 RP1 JAK2 ADAM9 WDR72 PCLO APLNR C14orf180 RBMS3 FOXP1 GSG1 TNIP3 KITLG ID4 TBXAS1 PALLD CSTF2T GREM2 MAST4 LIFR RSL24D1 PLD5 VEPH1 PDE11A CDC42EP5 MROH2B SLC35D1 ADGRL4 EGFLAM ARHGAP22 GUCY1A2 CAPZA3 TSN MYOM2 TP53AIP1 NDFIP1 G3BP2 PCED1B EPC2 CACNB4 NT5E MTMR2 CNTN4 ANK2 NRG3 LRAT RTN4 XYLT1 NECTIN3 MAML3 SH3TC2 CALD1 DDX10 ZFAND3 NMNAT3 B4GALT6 THEMIS ARMC3 KIF21A SYNPO2 PHLDA1 FAT1 ELOVL7 RASAL2 PPP1R3C NTRK2 GASK1B PRG3 COL25A1 NUCKS1 DDX18 TMEM144 ZNF407 SCN5A SMYD3 BARHL1 SPANXN4 SPATA13 CYTIP RPS29 MMP20 LRIG3 BICD1 KRTAP19-8 PICALM KANK1 NNMT LDLRAD4 MRPL3 PLAT TPBGL XIRP2 H3-5 CTSC OR2D2 BMPER PTAFR CYSTM1 TNFSF13B NMBR KCMF1 DPP4 FRMD4A TNFSF11 GRIP2 PDHA2 IL15 ATP2B4 KPNA3 IZUMO3 PCDH7 FYB1 L3MBTL3 SP4 NOX4 IGSF11 BCAT1 TIMM21 LMNTD1 CTNND2 TMTC3 FAM131B PEX5L PRR16 NPPB CGA TSSK1B SLITRK6 MGST2 DCSTAMP METTL24 NKAIN3 TAL2 RANBP3 NR2F2 PPP6R2 LIN9 ZFAT RASSF10 FIBIN TFPI DNAH6 FAM3C FOXN2 COL4A1 CHODL DCAF12L1 SLC24A4 CALCRL WWOX VPS50 UGT8 ZNF808 PRKACB COLEC12 PDE4D SNCAIP IFRD1 IDH1 NKAIN2 FRZB AADAT SLC25A31 EFNA5 IVNS1ABP MTDH MYO1E ABCA13 ESR1 TRIM9 ZNF182 PALM2AKAP2 RDH14 PDE8B CHML NR5A2 ST6GALNAC5 CACNG1 ARMC2 TMX4 DDI1 FSTL4 DMAC1 CPA6 ADRA1D ADD3 HIVEP3 GMCL1 LRRCC1 C18orf54 FAM241A HSPA12A DERA CDC42SE2 ASB6 RBM25 PNPLA1 MCTP1 SPCS3 ZIC4 RND3 PLA2R1 MLANA RAI14 PHOX2B FHAD1 SH3D19 TCF12 CDH9 IFIT3 OTOR ACSL3 VPS13C MMP16 KCNS3 PDE9A AP3B1 FHIT TBK1 DLX6 DCBLD2 KCNH7 HIP1 DIPK1A SHTN1 F11 ZNF367 PPARGC1A AMPD3 TMEM47 FGFBP3 MINAR2 TPBG PIK3C3 KBTBD8 NFXL1 ABTB3 GBE1 CYP26A1 ELAPOR2 CALB2 NTM CCDC33 BMP4 IER5L DENND2A C1QL3 USP54 RHOB FBXO15 KCNV2 TSHZ3 NUDT12 TECRL IQGAP2 OMA1 FBXO33 MAN2A1 ATP1B1 LRRC70 AKAP6 DACH1 GPAT3 LHX5 BATF2 CCDC71L SAA1 LGSN MOXD1 FGG SETD2 FAM171B HHIPL2 LRP1B HES1 FDX1 SYNJ2 SMOC2 BCL2L14 SRBD1 TRIM42 CCDC42 DNAJB6 IKZF2 PTCHD4 TBC1D2 ARSB MFSD1 MYC NAP1L3 PRICKLE1 GLYATL1 NRP2 ANKDD1B APBA2 TLL1 GTF2A1L SBSPON AKNAD1 PDGFD VAV3 ZBBX VANGL2 PLG OPRM1 PLEKHG1 DKK2 RPS6KC1 POU5F2 C1orf21 DROSHA QTMAN UBE2E3 KIF2A SREBF1 KDR MGMT INSYN2A SLC1A3 HYI ZIC1 AKAP5 NEK7 BPNT2 AFF2 BCHE RIMS2 B4GALNT3 LAMA1 ANXA1 MED13L TMEM45A SHISA3 RANGRF MYPN DAPK1 ARHGAP42 POPDC2 TNIP1 SLC5A7 ZBTB10 GPC6 SINHCAF LHFPL2 DDX52 B3GALT1 GMNC TLCD4 PWWP2A RARB ST6GAL2 TKTL2 MBIP FCRL2 SMNDC1 TCAIM ESRRG PABPC4L RIOK1 B3GNT2 RAB12 FNDC3B DAPP1 KCNC4 SIDT1 EEF1E1 C2orf80 RXFP2 HIVEP2 KIT C6orf58 ERVFRD-1 SLCO3A1 ST18 DCTN6 TMEM200A SPPL3 PGS1 CCDC81 CLCN3 WDSUB1 LGR5 KEL LINGO2 AUTS2 PAPSS1 SCHIP1 PRMT6 EPHA4 SCLT1 HS3ST5 ADAMTS12 FBXL7 CARMIL1 ARL14EPL PTX3 SORT1 IGF2BP3 ZNF592 ATOH1 YY1 LAMA3 DOCK9 PLOD2 LRIG1 P2RY1 PTPRQ SATB2 C1orf226 MBL2 LITAF GATA4 MCM9 TP53I11 CDC14C COL12A1 FIGN RTRAF AGFG1 DUSP26 DUSP16 CBLB MECOM ELMO1 CDH8 MAPRE2 BTBD3 NCKAP1 EPCIP BDNF UCN3 HUNK ZFPM2 ZDHHC14 KPNA1 DEPDC1B CYP4A11 TET2 EXPH5 RAPGEF4 MYRFL TSHB LDHB PDP1 ROBO1 NBPF6 KLHL32 ETNPPL TBX5 DLG2 SLC9C2 TENT4A HMBOX1 HABP2 SYBU RNASE9 PPM1H LAMC1 SH3GLB1 PIGS SUCLG2 MGAT4C NALF1 C11orf58 STATH PON1 MID1 MYLK RELN VGLL4 DCBLD1 LRFN5 SLC6A15 RABGAP1L PANX1 CEP78 PLA2G12A KCNV1 SAT1 RHOBTB3 SOX17 LEAP2 ARHGAP20 SIPA1L3 TM4SF20 MRGPRX1 TXNDC8 PPFIBP1 RDX FGF20 WNK1 HEG1 CLVS2 CRYGN SLC5A12 PACRG VLDLR NELL2 NELL1 UBE3D MRAP2 PPP4R3C DNAJC10 GYG1 MSTN OVCH1 EGLN3 NAV3 MLIP UBE2W MED17 FAM110C CYP26B1 ADGRG7 TRIM44 SYT1 SYT16 PLXDC2 GCNT1 BPGM ADAMTSL4 PDE8A PRELID2 BRF2 ZC3H13 MRPL1 PPDPFL ARID1B AGTR1 GJB7 HEXB TM4SF4 ANK3 HHAT ROBO2 BANK1 ANKFN1 CFAP299 PDE1A DLEU7 TGFB3 TTLL2 APOB NOG GHR PHF8 KIAA1217 RNF146 TMEM161B SLC25A28 ANAPC10 UFL1 CPQ NLGN1 STAU2 CD226 GFRA1 CD38 GPM6A CLDN14 SRPK1 RSRP1 ZDBF2 COLEC10 LRRC4C ARL4A SLIT2 INPP4B BRINP3 ARL8B NKX2-6 SATB1 HECA GABRB2 HIF1A CDK20 MC4R AGA LIF PDE7B ANGPTL3 SMIM20 TEAD1 ASAP2 THSD7B TSHZ2 DDX1 LRATD1 ANO6 AFG2A GRIK2 MED30 OR51E1 NPY5R P2RY14 MUC6 KCTD12 MKRN2OS HYDIN GAPVD1 PRKD1 EEF1A1 EXOC8 PCDH18 RGMB GYPC ERICH3 AGK MYLIP DNAJC1 GOLGA7 UPK1B GC RFK FGF2 ZNF711 SVIL NALCN SRPK2 KCTD3 CXCR6 CNOT12 SDCBP ATP6V0A4 PAG1 SLC22A1 DLC1 RBPMS ADAMTS17 CSNK2A2 STOX2 HCCS PDZRN3 ANO10 POP5 TRABD2A SETX AIMP1 CAMK2G NBAS CCL16 IPO5 CNKSR3 ADAM19 MOCS1 GTF2IRD1 TSPAN18 PTGIS DHRS3 GCSAML CAPN13 FAM114A2 MYH15 PCSK5 NEMP2 BMP10 PDE1C SHOX2 CNTNAP2 MYOZ2 MITF ZBTB49 IGF1 UBE2V2 CLK4 HS6ST1 IMMP2L LBR KLF4 SOCS6 CDH12 CDH6 DIPK2A PSMD5 HTR3C SLC37A3 PTPRR MAPRE3 SLC2A14 FGFR2 TRAPPC9 PHF14 LMNB1 ITGA8 POT1 ATG10 SCIN HOXA1 SORCS1 PON2 CLEC16A TTN XKR9 ACTR3B ATP13A4 KCNK9 DSEL GXYLT1 CLEC2L ZIC3 KDM2B GNPNAT1 DUSP6 DCDC2C EPB41L3 SPART NFASC SLC24A2 LUZP2 FOXF1 CPM XPO1
